Gene lists read by software from the paper's tables and supplementary files (Rummagene). Names were converted to human gene symbols, whatever the organism studied; row order is not kept.

Genes (17): KRT9, KRT1, KRT5, KRT20, KRT4, KRT25, KRT3, KRT15, KRT23, KRT10, KRT18, KRT24, KRT19, KRT14, KRT16, KRT17, KRT7
Column: 12905_2020_1160_MOESM1_ESM.docx-1-病例有关情况_查阅医院病历资料_对照组不需填写
Caption: With a designed questionnaire (Additional file **1**)  Additional file 1. The questionnaire used for this study

Paper: PMC7789638
